Paper: PMC9127810
Gene lists read by software from the paper's tables and supplementary files (Rummagene). Names were converted to human gene symbols, whatever the organism studied; row order is not kept.

Column: fvets-09-831129.nxml--Unnamed_2
Caption: significantly associated with a low nutrient diet and six with a high nutrient diet (**Table 1**)  The hub genes identified in subcutaneous and visceral adipose tissuesPLCG1GNA11ANXA5BUB1BASPMRRM2PBKNCAPGMKI67RPS5RPL4RPL14RPLP0SDHAAKT1
Genes (15): AKT1, ANXA5, ASPM, BUB1B, GNA11, MKI67, NCAPG, PBK, PLCG1, RPL14, RPL4, RPLP0, RPS5, RRM2, SDHA
